Paper: PMC11163159
Source: Rummagene, which extracts columns of genes from supplementary tables. Genes are given as human symbols even where the study used another organism, and not in the table's order.

Column: med-2024-0976.nxml-Table_2-Factor
Genes (8): KRAS ERBB2 PTEN PIK3CA BRAF CADM1 ARID1A NRAS
